Paper: PMC3216859 (part 2 of 2)
Gene lists read by software from the paper's tables and supplementary files (Rummagene). Names were converted to human gene symbols, whatever the organism studied; row order is not kept.

Column: 1755-8794-4-77-S1.XLSX-Casey_et_al_2008_NSvsNE-Symbol
Genes (663): MYO7A PLXNB2 CEP57 RTN3 FLNC MYL3 CAT SRP9 FAXDC2 YY1AP1 ZNF185 ABHD6 XBP1 SPRYD7 ACTR8 ATF2 PGRMC2 PEX11B RHOA SLC8B1 VPS26C MLLT11 CDK2AP1 WASHC4 RPL19 ALDH1A3 ANXA1 MZF1 STK38L BGN SPAG9 CAPRIN1 UPK3A RPL17 FARP1 FSCN3 ANXA7 FH TREX2 SLC7A1 SLC30A9 ZFPL1 ATF4 KIAA0753 TASOR ASF1A SLC2A5 C2CD2 PDZRN3 FBXO31 PMS1 PLPPR2 KSR1 ME2 CLCN7 ZNF133 MPP2 PPP2R5E TEP1 TMPRSS5 DDB1 PRPS2 CCL21 ANKRD6 DCUN1D4 GSE1 HRH1 HACL2 SEC23IP RPS18 INHBE ADAMTSL3 IQGAP1 GRK2 DHRS7 PAPOLA MGAT5 AP2A2 FGFR2 SRCAP TRAK1 NF2 PTGDS SON MTSS1 NKIRAS2 GPR161 ZSCAN26 CLDN6 POLR2C NME1 ZNF835 PLAGL2 EXOSC8 PDP1 DOHH IL11 CBR4 CDK19 MAPK11 SGPL1 PRKRA SPRED2 MARF1 RNASET2 OSBPL1A SP2 ABLIM1 CYP7B1 PREX2 RERE PAEP PTPRS CYB561 HFE LRPPRC GNG4 CNOT9 CACTIN CD53 CSNK1A1 TRAIP PRDX1 FAM120A MBOAT7 PRPF4 TFAP2B KRTAP5-9 PTGES EOGT MTM1 AGPAT2 PRKD1 B4GALT1 SYDE1 SAP30 SV2B GTF2F1 LAMA3 ATP8B3 ITSN2 EPRS1 OSBPL9 PIGV HBP1 RIOX2 NCR3 PGRMC1 CD200 CNPPD1 PDCD10 HSD17B8 ZNF266 CDC14A PKD1 ARMC6 MPZL1 ATP5MC3 PIGC DPT CDK10 TMEM106B IPO7 EIF3G DPYSL4 CTBP2 IFRD1 MVK TOB2 PLSCR1 GDF11 PSMD12 AMBP MRPL39 RPL23A PKP4 COL6A1 MYL6 PTCH2 TOM1L2 SLC39A6 CELSR2 RWDD3 SNAPC3 HERC6 ITGB3BP TRPS1 SLK CIZ1 PSME2 SSR1 AVPR2 RAX PCBP2 USP14 FBLN1 QRICH1 ANAPC5 SZRD1 CHRD LARP1 SET STAU2 ADAM7 SMC3 ZFR2 CASP4 SARAF METTL3 RPN2 SGCE N4BP2L1 SMNDC1 CYP2A6 PDGFB CLIC5 TRIM2 SATB2 SMC4 MED14 OLFM1 PPME1 BASP1 RGS11 SIL1 COQ7 CA5A CD44 FAM234B SLC25A36 SEL1L FAT2 LILRA4 LPCAT3 BET1L PKN2 MRPL49 EMP2 UBE2L6 GRSF1 CEP250 WIPI2 CMKLR1 ERBB4 TIMM22 HUNK SLC23A2 OR2H2 YWHAZ TPD52 PTHLH FUZ MCM3AP UNC45A IFT88 PITX2 FOXP3 SCAMP4 ARID5B FBLN2 RAB5A NPAT SRC ATP6AP2 PRELP SEC14L1 RPP14 SQSTM1 MRM2 ZNF175 FHL1 ZC3H14 GPR52 TAOK2 PCGF2 CFAP74 NBEAL2 RSL1D1 NFKB2 MYOF SURF1 GART TSLIG3A STK24 SSTR2 SLC16A8 NDUFAB1 SCD HTR1E PFDN1 DVL3 OXSM NONO RAP1GDS1 ADRA1B GPR137 PROSER1 DCTN6 CPNE3 PSIP1 ETF1 TMEM268 SHOX2 TNXB FCAR EDA NR4A3 MAGEC1 SPEN SETD1B N4BP2L2 CNPY2 GLRX3 KIFBP CCT7 RPS7 COPS2 SLC35A5 NCOA6 ANKRD28 HAP1 EHD4 PPP2R5C VBP1 THBS1 MAK16 SARDH COA1 PDGFD NSG2 PVR TMED3 CRLF2 HLA-DPA1 AIMP2 ZNF26 NFRKB HLA-C GOSR2 OR2J2 DSCAM ALDH7A1 TLN1 SLC29A1 MAPK1IP1L CTNS RAF1 CXXC4 EPN1 PZP CRMP1 OR7A17 MMUT NYNRIN WWP2 DGCR2 CNP FBXW2 RPL3 CYC1 KLF6 MAGI1 CTSZ NDUFA6 USP24 SFTPB SUV39H2 LRRC15 UBAP1 KLHL18 RRAS2 CALCR NES FN1 FBL METAP2 OR7C2 RASGRP2 NEDD4L LAGE3 USP33 PLEC PITPNB TRIP12 MKKS FBXL5 FANCF CPD BPNT1 TP53 ATP6V0A2 DUT HLA-F IRGC MLXIP HNRNPM PRKAG1 IGF1 H4C6 BTRC S100A7 RAD54L DGCR6L APMAP EXOSC7 MGAT2 KLK13 PIK3R3 SEMA5A PAAF1 FOXN1 ITIH1 CSE1L SH3TC1 EPS15 CYP3A43 LAMTOR5 PRIM2 POLD3 ATP6V1B2 RGS5 COL5A1 NFIB SLC25A13 MAGEA11 PNN TMF1 PRG2 CLCC1 SCNN1B CLDN9 UBE2V2 ITGA2B VPS13A RBPJ CR2 ADCY2 PAK2 CCT6A TNFRSF8 PARK7 GREB1 MRPS22 HHLA1 PCDH1 USP9X EPB41L1 CHRDL1 SYNGR1 TRMO COX8A DLG3 OR10H1 AAMDC OAT NMI TF SLC30A3 SMAD6 EFS PDE4A ARID3A SS18 DICER1 NQO1 MBP SPTBN2 FOXH1 BUB3 UAP1L1 UBA1 IKBKB ASCL1 ELL3 NPTX1 EEF2 MAP1LC3C AGPAT3 SCLY MTMR4 TMEM41B ACO2 ALMS1 CXCL5 ALOX12 B4GALT7 MUC1 ABCA7 TRPM3 SOX3 YTHDC1 TOMM20 RECQL CTTN YEATS4 HNRNPH3 COPZ1 KDM3B VRK3 CYP4A11 KIF16B GPR132 POFUT1 APOC3 NEK3 DUSP9 HUWE1 PCDHB11 MTRF1L PADI3 ARFGAP1 FXYD3 MAP3K4 HIVEP1 CACNA1G CAPN6 TCF4 SLC26A1 TMEM87A DBI WNT6 KMT2A AZU1 CANX CYP4F8 PDE4C IVD PABPN1 GOLGA2 GIP ZC4H2 ATP5F1B SLCO2B1 PRAME ATP2A2 B4GALT2 TRMT2B CLCN3 LEPR DYNLL1 ORC5 LAMP5 UBXN7 PTPRG RPP38 GP1BA STARD3 GRIA4 DDB2 MPZL2 RPS3A GORASP2 INSL3 NDUFB7 LGALS8 MEF2D ATG12 POLR2B OXCT1 CTNNBL1 METAP1 CD59 GINS3 B3GALT4 NPY1R NUDT21 SEC24B ZNF710 COBLL1 PDE4D AGTPBP1 KCNQ2 TRAPPC9 HNMT SLC39A4 GOLM1 DHX40 CNR2 EXTL3 ACTN3 STC2 DLAT CDCA4 SPAG16 NFATC4 FLNB PACC1 GPR176 TXNDC9 VIPR2 USP8 R3HCC1L SLC4A7 NCR2 STAB1 AGFG2 EPHB2 CRYBB1 SNCB DNAJC2 IQCK CACNA1C HS2ST1 ACOT7 ACP2 TES CTSE ABHD2 NSD2 UBOX5 COL6A3 ARHGEF18 MBD2 PTGFR ATP6V0A1 IQGAP2 ITGB3 ITPK1 CD9 DCLK2 KDM5B CTIF TMED10 RALGPS2 NUP155 RANBP2 CEMIP MARK1 ST14 CYB5A CDC42EP4 RAD51B APAF1 KCNN1 MAPK6 TUBB4B CSTA BAG5 SIGLEC7 SUPT7L TUBGCP2 DIAPH1 NUP93 MBD3 CBFA2T2 COL5A2 GATA2 GTPBP4 RPRM CPNE6 LDB3 CCDC28A LMBR1L ANKZF1 SEPHS1 NPEPL1 TP53I3 TNFRSF25 MSX2 PALM NDUFB5 CUL3 TRO

Column: 1755-8794-4-77-S1.XLSX-Villadsen_et_al_2007-Symbol
Genes (263): PLEC SGK1 DNAJC15 RPL21 KRT8 PYGB SNAI2 TSC22D3 PAM BID HPS6 GAL ARHGAP1 BASP1 COL17A1 LDHA KLK8 RPL7A SLC38A2 SELENOW TNS4 GLUD2 TUBB STMN3 SNX13 THBS1 CSTA ISG15 GLUL PSMD2 CDT1 KLK3 FADS1 HLA-A TMSB10 DNAJB11 SLPI LMCD1 HSPB1 POLR2G RPS24 SH2D5 ECT2 ADGRG1 NAPRT TRA2B KIAA0930 AHNAK ZP4 JUP MROH6 CA12 ITGA6 S100A8 NNMT HMGB1 PNMA1 KRT33A RAB32 EIF6 MYBL2 TXNIP GLUD1 HMMR CCT7 DKK3 JPT1 CAV1 MGST1 FANCE HLA-C NAV2 ARPC1B VIM IRF7 ALG3 LAMA3 OSER1 CLNS1A SCHIP1 SCRIB GLRX HLA-B CYP1B1 ISCU CTNNAL1 ARL3 HSBP1 RPL18 PLSCR1 RGCC IFI30 EIF4G1 RASIP1 ID1 HCFC1R1 PKMYT1 IDH1 TM4SF1 C3 CCN1 TMBIM6 CCN5 HNRNPD CDKN1C C8orf33 SLC25A6 ETS2 LAMC2 SFRP1 MYOF KLF9 TUBA1C CKB HSP90AA1 SMARCC2 CDKN2A PKM SDF2L1 MAFB TNNT1 ZNF219 GSTM3 CTSV CTSF NPM3 EIF4A1 ID3 SDC1 TUBB4B HIPK2 ADRB2 NFYB MALL TCEAL4 PRDX1 KRT81 PDCD11 TAX1BP1 HEG1 NAP1L1 PDIA6 MTCH2 EFTUD2 EPCAM ALOX15B GDF15 NMB EIF3G LMNA CEP170B SLC20A1 NOP56 IFIT1 ZCWPW1 GTF3A PLSCR3 ACTL6A EMC4 AKR1B1 BTG1 PLXNA1 CHCHD7 RPS5 CTSL PSMA7 MAL2 ACTG1 SCD TMEM45A CKLF EFNB1 ITPK1 KRT18 FN1 RPS27L IL4R IER3 RPS3 DPYSL2 PLA2G4B ZBTB16 ARPC2 FOXO1 IFITM3 RABAC1 CIRBP HLA-G EEF1G TCEAL3 RFC4 FABP5 AP2M1 NDE1 IFITM1 EEF1D TALDO1 CLIC1 ABLIM3 ERRFI1 VEGFC UGP2 TUBB6 TNFRSF25 SSB INHBA ELL2 CCDC80 SHC1 RPS10 ATP13A3 SULF2 TK1 RPL10 TRAM1 H2AX SSH3 PPIF EEF1B2 GADD45A PLK2 RANBP1 SUMO2 LDLR RPS26 CARD10 LPIN1 CALR FBL SRSF7 ZFP36L2 MRPL43 RPL10L PSCA TGFBI SQOR OSBPL5 FTL MCM5 KYNU AQP3 ZNF395 ERGIC1 HNRNPA3 ARHGEF10 CALM2 HNRNPA1 BAG1 MARCKS ODC1 POLR2F ACTB YTHDF1 TPM2 PLK1 TUBA4A LY6K LRRC8A BIRC3 NDUFA2 ITGB4 BEX3 MX1

Column: 1755-8794-4-77-S1.XLSX-Asztalos_et_al_2010-Symbol
Genes (15): VEGFA ERBB2 LBP CCL21 PGR ESR1 TIMP2 SAA2 ANGPT1 ESR2 TGFB3 B2M COL1A1 CDH1 SAA1

Column: 1755-8794-4-77-S1.XLSX-Sorlie_et_al_2001_intrinsic-Symbol
Genes (400): PDK3 THAP11 SLC4A3 CAMK2N1 FLNB FAM110A IGFBP5 KCNK1 PPIF KIT ATOSA QDPR BST2 CYB5A ATP6V0B STK24 APOD TAP1 EXT2 SIGMAR1 BCAM HSPBP1 DXO NT5DC2 STX5 SLC40A1 PREP SEC16A LRRFIP1 PLAAT3 CXCL1 ACAA2 ADRA2A COX6C GRB7 TFAP2B CTPS1 GLUD1 LRBA RERG FZD8 CIT APH1B GSTM2 NLRP2 MCM3 RPL10 SLPI LPGAT1 AMFR CDK6 ID4 ANXA7 SGCE POSTN ELF3 ALCAM CYFIP2 MBOAT2 STK38 SAT1 FBP1 ST3GAL4 POLR2F IFRD1 S100A1 HSD17B4 BEX3 AGXT NDP TWF1 EFNB2 PRSS23 STEAP2 MEAF6 TUSC3 PPP1R15A PLOD1 FZD1 PLXNB1 WNT5A FMO5 FMOD SDHA FABP7 LGALS9 DNPH1 PEA15 EBNA1BP2 ABCD3 COQ8A FKBP11 MST1 ASAH1 TNC PITPNA CRAT YPEL3 MFGE8 NQO1 CLP1 PLAAT4 ARL2BP H1-2 HSF2 GALNT3 ACADSB SENP3 ALDH3A2 KDSR FGFR4 TGFBR3 B3GNT5 C14orf132 YBX3 KRT17 KAT6A SLC9A7 MGRN1 UNG IRS1 BTN3A3 SIAH2 PAPSS2 MAP2K4 ECHDC1 RACK1 SHROOM3 IGBP1 GSTA4 PEBP1 NUDT15 GSE1 MX1 SLC20A1 ZNF236 H2BC21 FZD6 CIB2 SCUBE2 PDCD4 ESR1 AQP3 NPY1R NRBF2 CITED2 CEACAM5 RAB31 CCK GSTT1 KRT13 PIEZO1 EPHX2 RPL27A PPP6C UBA1 GPI STX7 ARHGAP35 INPP4B EPB41 F2R PLK2 LAPTM4B ERBB2 TMEM268 CDC42EP4 ITPRID2 KLHL42 VCL PON3 TRIM29 TCN1 TMSB10 SLC44A2 MYH9 RNASE4 ECE1 MED24 PRAME RAB11FIP5 CD59 ACSL1 REEP5 SLC11A2 FOXA3 GPX4 VGLL1 ACOX2 DDB1 CBR1 CRABP1 KDM4B AP2S1 GSTP1 STOM TCEAL1 ATOX1 DEGS1 HMGCS2 ARPC5 HCFC1R1 TP53BP2 SLC49A3 WWP1 ARFRP1 GGH MMP14 ADSL PPP2CB HOXB5 LAD1 PLAT MT1X GNPNAT1 CLN5 CNN3 CHI3L2 PRDX4 MGST2 HOXB6 FADD BTG3 TLE3 LMAN2L TFF3 SELENBP1 PSMB10 CHGB ECHDC2 SLC7A6 NRG1 ACER3 TCEA3 BLVRA TFPI2 KDELR3 COLEC12 CISD1 GABRP IFI6 REPS2 JMJD4 S100P H1-0 NME4 SMAD4 GATA3 AS3MT ETFA IGLL1 MUC1 GALNT10 COMMD4 KDELR2 FOXA1 RSF1 JADE2 PLSCR1 CUL1 SMDT1 DIP2B KRT6A TTYH3 ITGB1BP1 RPS23 CPA3 CLIP4 PPM1H ITM2C CDK2AP1 PEMT ZNF532 FZD7 SPTAN1 RGL2 STT3A SCNN1A CDC42BPA KCTD15 TCF12 SERINC1 APPL2 TBPL1 PTMS SPG7 MTURN RFC3 SLC3A2 SMARCE1 PNPLA4 CA2 RABEP1 FXYD3 HEXIM1 SLC16A2 ACTG2 PRKACB C1orf198 POLR2C CFB MAFG LARP6 ODF2 RGS5 NPEPPS BEX2 MKNK2 TM9SF2 LMO7 CX3CL1 PTPRM ADAM9 GRIA1 TMEM65 NFKBIZ ANKRD27 CP ACBD4 MGST1 SLC20A2 FAM222B RAB9A DUSP4 HAPSTR1 CDKN2D SLC39A6 BMERB1 NAT1 ZFP36L2 ACSS2 DIDO1 IGFBP2 RANBP6 MED13L STAT6 USO1 PTPRN2 CANX XBP1 BMI1 SDC2 MTSS1 ANP32E RAPGEF3 LTF ATP5IF1 MYOF SEMA3C C19orf53 MCCC2 GLDC GSTM4 PIR SORBS2 COL6A3 S100A10 ACO2 MB CNIH4 CDC123 CA11 F11R CDH3 VAV3 IGL FLOT2 SHC2 ABLIM1 C18orf21 CTSH CALU ATP5MC1 MRTFB POLR3E ZNF516 ACAD11 BMP4 OS9 S100A11 PAM DHRS7B SELENOS MMP15 MLLT11 FECH DGUOK GYG1 ERI3 LAMA5 C4B RB1CC1 AKR1C2 COPA ENTPD6 PTPRK EPOR AKR7A2 ATP6V1G1 SERPINH1

Column: 1755-8794-4-77-S1.XLSX-Prat_et_al_2010-Symbol
Genes (394): PLPP1 EPN3 SNRNP40 SYNE3 PIK3R3 NECTIN3 TMPRSS15 ZNF652 TSC22D3 FOSL1 WDR12 TRPS1 SLC20A1 EPPK1 ACSL1 PERP DDR1 ELL3 CD70 DSE THG1L TPD52 TUBA3C EXPH5 ZEB2 ARHGEF5 KRT15 TPD52L1 CDC20 CSPG4 KRT18 CORO1C SPSB3 MYO5C PTTG1 AP1S2 CCNB1 LY96 PTGES3 RAB11FIP1 DZIP1 TMC6 NEBL RGL2 PLOD1 MT2A CCN1 WWP1 P3H3 C1orf115 CBX5 CDKN2C LOX KRT7 ADSL UBE2S FZD2 FAM216A ATAD3A SPOCK1 GADD45A SCNN1A PKP4 COMMD4 PRRX1 PTPN6 IRX5 LGALS1 HEBP2 TMEM158 B3GNT3 SPINT1 TSPAN15 P2RX4 POSTN NLGN1 FSD1 CTNND1 ANK3 PLEKHA6 P3H2 CAV2 TMEM47 PDGFRB SUSD6 RHOQ PLAC8 RAB25 PTX3 TIPIN EMP3 VIM KCNK1 TMEM254 GEM ZEB1 CLDN3 TNPO1 TUBB3 PDGFRA HNRNPDL RAB5B ATP1B1 SELENBP1 EVI2A BIN1 SERPINE1 CDH11 INAVA PROS1 PRR15L TPM2 KRT23 FADS3 EPCAM MANSC1 WWC1 PRKCZ AZGP1 STX2 LRRC1 NT5E IL17RB TTC9 FBN1 GTF2I ARHGAP32 AGR2 WDR46 MRTFB LHFPL6 ADORA2B FLNC GNG11 CDH1 IGFBP2 VTCN1 CPOX SNCA PLXNB2 ADGRL3 H2BC12 MITF SHANK2 ZWILCH SLC22A5 ATP9A IGFBP7 GRHL2 HILPDA LRIG1 PDGFC WLS IGFBP6 CD24 PAFAH1B3 CLDN4 MYB LHFPL2 PKP3 MAGEC1 MTUS1 ADM CCN2 HSD17B11 COL6A2 PRKCD COBL CAVIN2 COL3A1 TGFBR2 RNF103 TTC39A RUVBL1 GCA GTSE1 ALDH6A1 SORL1 PIMREG CLDN7 CSAD ITSN1 DOK1 TMT1A COL5A1 CDH3 ERBB2 NET1 AFTPH ST3GAL6 ADAM12 VEGFC RAPGEF5 BAMBI PILRB GLIPR1 HMOX1 SF3A3 SH3YL1 EFS ELF3 NNMT ASS1 MYLIP SLC39A14 MCTP1 LDHB HOOK2 SLC35G2 DKK3 CCDC88A TGFBI PPARG PPL BSPRY SNAI2 NCAPG VIPR1 MCCC1 PBK HLA-DPB1 MUC1 BASP1 EIF5A FAT4 NIPSNAP1 LARP6 FOXA1 KRT8 OVOL2 FSTL1 TGFB1 THOP1 SPDL1 PMP22 CAPG CDCA3 SLIT2 ADCY6 CNNM4 ODC1 AHNAK2 MSN FXYD3 TFPI FGF2 CTSL POGLUT2 DACT1 PROCR ANPEP PLEKHF2 PLK1 ANXA1 GLUL SQOR NR3C1 HOXA4 TMBIM6 GID8 PIK3C2B GBE1 FNBP1L SPINT2 FSTL3 ECHDC1 ABLIM1 PFAS IDH2 LIMK2 PER2 CAV1 DPYD RAB27A PPP2R5A FARSA PLAU MTCL1 NMT2 GSDME STAP2 LYPD3 FA2H F2R VCAN HES1 XBP1 SNAPC1 EFHD1 C1orf56 MPP1 KRT19 SLC38A1 MAP4K4 AKR1B1 CKS2 LMBRD1 TRPM4 SACS LUM HIP1R GSTO1 ZFP36 GAS1 MYO6 CTNNAL1 TPM4 ELMO3 TIMP1 SCYL3 TIMM8A HBE1 GAREM1 SGK1 SPDEF RGS20 PTPRF LDHC RFTN1 INHBB EPHA2 PSD4 SELENOP CCNG2 LAD1 RAB40B COL5A2 S100P PAK4 SDC1 TUBB6 TIMM44 SRGN BIK DPY19L1 GEMIN6 ZFPM2 DCBLD2 SEC23A PDZD2 DEPDC1 DDR2 LOXL2 DGCR2 KCTD3 GALNT6 PGAM1 VAMP8 CD9 ADIRF RAB20 LLGL2 SPARC PID1 HACD1 S100A14 TMEM132A TFPI2 CSRP2 TMCC1 CDH13 IGF2BP3 CYB561 TM7SF2 PSMG1 PLXNB1 PHLDA1 DSP IGF2BP2 SRPX AKAP12 KANK2 COL4A1 ZNF217 MB UPP1 BAG2 FERMT2 FOXD1 SERP1 TWIST1 CDH2 DCN PTTG2 ATP2C2 NUDC TFAP2C REEP5 AXL PCOLCE TRAM2 GATA3 TRAF4 PRSS22

Column: 1755-8794-4-77-S2.XLS-Output-Unnamed_3
Caption: SAM revealed **2**  Additional file 2Significanc analysis of microarrays (SAM) of cluster 1 vs 2. A file showing input and output from SAM analysis including list of differentially expressed genes with Agilent IDs, gene symbol, scores, fold change and q-values  Click here for file
Genes (1685): ARHGEF5 VCP ANO1 SOD3 CIDEC HELB TFAP2C CSNK1G1 DYSF ALDH9A1 ARRDC3 FOLR1 SNN ERCC6L2 YBX1 SPECC1 STAB1 LGI4 TCF4 F12 CIBAR1 RXFP4 EPB41L2 APOL3 SPINT1 MDH1 PYCR1 ZC3H12A A2M TSKU SLC25A1 CTSA GPR180 CTSV HSPA12A MPP1 BAIAP2 EPN3 NQO2 RASSF4 ASB9 TUBB2B CSRP2 SNED1 BCL6B AFTPH SPX RECK TRIM14 PLVAP SPTBN1 CTNNAL1 PLCXD1 C11orf52 KATNAL2 GPC3 DLG3 RAB5B RRP1B PLCH2 IGF1 ZNF711 FERMT2 STRAP ABRACL WBP1L MYCBP2 PDS5A CCDC24 ABHD1 CX3CR1 PTPRK NEBL KRT33A PRELP RHO FOXP1 PPP6C ODAD2 SPTB C11orf24 SDC1 PRDX6 USP53 CLASRP TMEM106C ITGB1 SCGB1D2 PDLIM5 SLC39A8 MYL4 MBOAT1 COL4A6 MPDZ SOSTDC1 CYP2J2 TTLL6 ARID3A FBN1 SNRPD1 RSPH1 BATF PLPP7 ACO1 PHLDB1 CFB C2 FKBP4 COL8A2 RHOQ STXBP6 SFRP1 RABL3 AVPI1 IGFBP5 CRACR2A ASPHD1 FBXL16 ANTXR2 KCNMB1 PLAAT5 SHANK2 PAFAH1B3 SCGB1D1 RAB11FIP4 MGLL COXFA4L3 DRC11 EPB41L4B TMPRSS2 IGSF21 MRPS7 AMOTL2 IL1R1 TBX2 ID1 CREB3L4 SYNM CDH3 RIMS3 ETFA NR3C1 CORO1C JUND FBXO2 CEBPA TMEM97 TSPAN15 TMSB4X WNT6 SIK2 SLC1A3 PRXL2A PLEKHG5 PRR15L LMNA TRIM59 PDXK HOMER1 TNFRSF10B APOLD1 SCG5 MRC1 KLHDC8B CITED4 ADH5 FHL2 UBE2L3 SLC12A2 LOXL2 ADGRV1 SMYD3 PLA2G2A PHLDA3 CCDC6 PSMD2 UCHL1 ST3GAL6 TRIM2 EBF1 STX11 TUBB MAP3K20 ARHGAP24 MLIP BHMT2 ASAH1 EHD2 ELMOD3 ESR1 TPD52L1 CEP126 AUTS2 KLHL21 PLCL2 ACAA2 COTL1 DPH3 EZH2 ANGPTL1 GYPA CAVIN1 CLIC5 TGFB2 ADH1C SUSD6 MAOA TWIST1 SAV1 COLEC12 STX5 ADRA1B LMO7 PLEKHA4 ETFDH GSTA2 AEBP1 EPHX1 TPM1 C1orf56 CD99L2 ALDH1A1 PTPRZ1 SEMA3G COX7A1 PCYOX1 FGL2 NTN4 RBMS3 GAB3 SRARP ARHGAP10 CYB5R2 F3 AKAP9 DEPP1 MTHFD2 NRP1 ELL3 XIRP1 DLG5 ZWINT SPSB1 PIERCE2 HOXD8 FBXO32 RPSA LIMS2 CRLS1 MANEAL POLR2E TRPV6 ZNF438 AKT2 FKBP5 NPR3 RFC4 OPTN BAMBI HOXB8 TOP1MT DYNC2I2 FABP5 PLEKHG6 MNMIP1 COX14 CCDC74B TMEM139 NMB SASH1 ALDH1L1 FCGRT FBL MTMR11 EGFL7 CLEC4G MYL9 PARM1 PLAAT4 PINK1 MXRA8 SLC1A5 KCTD1 CDH1 ZNF692 TK1 AK5 GHR PLEKHO2 ESM1 PER3 TSC22D3 VSIG4 FBXO5 HCAR3 PRR5 IRX2 SOX10 MAP4K4 PYGM HHEX CNGB1 MGME1 COBLL1 LRATD2 ACADS SNX5 RBBP6 SH2B3 CAPG CDKN2C MYB SH2D3C HSD17B2 TOB2 IL4R ATP5F1B PIM1 CST3 TRIOBP LRRC1 PCYT1B CFL2 CACNA1D CORO2A KLF13 RFC5 SEZ6L2 PGGHG COL4A1 SCD IGF2 SCPEP1 SH3BP5 STOM VAV3 ECHDC1 SCRN2 SINHCAF WNT5A RNF130 TGFBR3 CYB561 CXCL2 HYI NLGN1 RTN3 RRAGD MYO6 RFLNA ITGA7 ANXA6 SLITRK6 PEX19 PALM PLXNA4 EMCN VLDLR STOX1 G0S2 ASS1 MMRN2 CD81 OTUD6A ADGRA2 LAMA4 LETMD1 ALKBH1 GINS2 GPX1 ELMO3 VTCN1 ADA CD47 ECM1 GNG11 EPS8L1 PLPP3 TMEM237 SHANK3 TGFBR2 PLEKHA6 SPINT2 CDS1 CFD KIT KRT8 NECTIN3 PARVA TNFRSF19 KIF5C HAS3 SIPA1L3 DHDDS CDK7 AXL GOLGA8A ENTREP1 SMIM3 GOLIM4 SQLE MME DDT ABCA1 CSNK1A1 STON1 LAD1 PMP22 ITPR2 VWF NDUFS1 H1-2 FA2H POR PYGL COX5A LRP4 METRNL DOCK11 RCAN1 MRAP PITX2 HPN EFHD1 PCOLCE2 LDHA DECR1 AP2B1 SLC25A37 ADM MAP3K5 NOTCH4 EFEMP1 TBX15 CHDH SERPING1 CTSL FXYD1 PGAP3 QTMAN DDR1 PRKCD LRRN3 FAM43B IL17RD AKR1C3 C1QA SAMD4A DCN IDH1 CCDC50 PRICKLE2 FADS1 NMT2 CYP26B1 CCDC8 HTRA1 IGFBP2 SESTD1 CA4 HS6ST2 MRPS6 EDNRB PPP1R14A RBMX LNPEP ABCC3 IFIT1 APP SLFN5 MKNK2 PGM3 NUDT16 NID2 HS3ST4 ZFPM2 SNX21 HP GATA3 PLIN2 PAIP1 KCNN4 PEA15 ANKS6 CELSR1 TTC39B XK POU2AF1 RBP4 LUC7L3 BIK BEX2 FAM89A SPDEF CILP SERTAD4 ITGB4 TPD52L2 RHOBTB3 ROM1 ALAD COL6A2 DERL1 NPNT DDIT4 APBB1IP CEP15 GPT2 FSHR TRAPPC2 PGAP4 FNDC4 NSUN7 CRHBP KCNMA1 RUBCNL KIAA1217 PCOLCE GNAI1 QKI KIF13B WNT11 STAMBPL1 KLK11 CDV3 ABTB3 NCF2 PIGR KBTBD11 PCCB LEF1 OAT TNNT3 MDFIC SERPINA3 LRRC56 CAVIN2 SPOCK1 MAP4 PPFIBP2 OCLN NEK7 CASP9 ABHD3 NDRG1 ROBO1 WDR18 ECHS1 TXNIP S100A2 CDH13 LIMK2 CHTF18 CDKN1C UNG PSD4 EGLN1 SYT12 ABHD12 MLPH LGALS12 MS4A4A CFH GALNT10 COBL VGLL3 PKP3 TSPAN3 RDX KLF5 VIM ZNF334 HACD3 CGNL1 CLIC2 PSMD6 GALNT6 ACSL1 PDE4B DHFR MYO1C RGS3 LAMA3 PRKCZ GJA4 CX3CL1 CSPG4 CIDEA CPQ EIF4EBP2 FDCSP ZNF541 PGA5 ST8SIA1 CNRIP1 PICALM FAM13A GLRX2 CHST7 PLSCR4 AGPAT2 ANKRD37 CEBPB ADIPOQ AHCY TMBIM1 TMEM204 FZD7 DHRS3 ERAP1 SATB2 PPP1R1A ID3 CASK GPX3 MTHFD1 CRY2 SUSD3 PECAM1 F10 DLC1 RXRA MDFI PIM3 PGAM2 ATP9A EGFL6 NXNL2 CREB5 TK2 CYP4B1 PTGIS DDX10 RBPMS2 SLC52A3 RASGRP2 HTRA3 KIF25 MGST1 PPP2R3C SLC4A7 PKNOX2 CYP26A1 BST1 LIMA1 FEZ1 GAD1 ATP1B3 VEGFB EGF LTF PLAT AKR1C2 BEX1 LIG1 PXDN BAALC CPM CNNM4 FZD1 PIR RNF43 STAC2 CTHRC1 NACC1 ITIH5 DST HHAT UGP2 CCDC107 ATP2B4 DSP MYO5C HOOK2 MTCH2 SLC25A16 CCL13 ORMDL3 KLF9 F11R SSX2IP MARCO LEPR DNAH5 ANGPTL2 SEC23A C19orf33 KANK3 PGK1 SLC16A5 LNPK NR1H3 JCAD SKA2 MFAP4 SLC2A4RG UCK2 PTPRB RASIP1 AQP7 SVEP1 CSRP1 EHBP1 PIEZO1 ADGRF5 STEAP1 FOXQ1 CMTM7 ATP1A2 FBP1 ITGA2 DIAPH2 LRP1 SPAG9 RASEF PHYH DOK6 ADAMTS2 EPB42 UBE2E2 GUCA2B PALM2AKAP2 SLIT3 NRG1 TRPV2 FLT1 MYH11 PLEKHN1 BTBD6 NDN SDHA DNAH14 KCTD10 RGS5 KLK10 GPD1 SELENOP TCEAL3 TRIM8 PDGFA TRIB3 MAF GLDN KCNK1 ADAMDEC1 CD36 FBLN2 PALLD ZCCHC24 COLEC11 LOX MUC1 ETV6 MYO9B GPATCH11 NAP1L2 NTRK3 SERPINB5 FZD5 SLPI ZEB1 PTEN CTBP2 MCCC1 TMEM125 GAB2 PRSS22 DIP2C IER3 SORBS2 EML1 LDHB FTL AAMDC SURF4 MYLK SCN4A ROPN1B MIF SOX9 SLC6A14 DENND2B SERINC1 P3H2 IL10RA SYCP2 LAMB1 EMP1 GPX4 TMC5 HIP1R MDK GPR27 HSD17B1 KANK4 CCN5 CCDC88C RASD1 SORL1 BSPRY TMTC1 SLC27A5 ELK3 TNFRSF8 FES TPPP3 CA12 IGSF9 CCDC88A CHKA PPIL1 LPL GGTLC1 LMO2 ACOT2 H6PD PALMD INSIG1 RHOH WAS ME1 PLK2 NRAS PDZRN3 ANK2 CDKN2D EEF1E1 TNS4 PPARA RDH10 PAICS ITGB3BP TCF3 AZI2 MEST PARD6B RHOV AGPAT5 GMNN EPCAM CDKN2B ADIRF ZNF10 HOOK1 ADGRL4 PDLIM3 EXTL1 LGMN PDK1 ANGPT1 COL5A2 CCDC3 NIPSNAP1 TNNI2 UTRN ARFGEF3 ZNF112 NFKBIZ ITPK1 RBM33 ATXN3 FOLR2 RBBP8 ATP1B1 RIPK4 CAST ESYT1 GRK3 CLEC14A PRRG1 EARS2 PXK TRIT1 TUBB6 SLC22A3 NAV1 OXTR PDE6B SYNE3 PATZ1 ZBTB16 RCC1 FSTL3 SLC9A9 RFTN1 SLC39A11 ICMT AHNAK KANK2 TTC39A TNFRSF17 NEURL3 SEC14L2 CDCA8 EPAS1 PKM MTURN FANCG FOXN3 LAPTM4B SAR1A DPP6 MCTP2 FANCF NKD2 AREG DGAT2 TPBG BCL11A REEP2 VDR HPRT1 TPGS2 CDT1 BNC2 SPRY1 HACD2 HMGN1 C8orf34 DAPK2 GREB1 CEBPE DLAT FRAS1 FAM3D SDC2 SLC7A1 TMEM25 WFDC2 DENND2A MAP2K1 SMS ELOVL6 ECE2 FJX1 VAMP8 ERBB2 PITPNC1 PARD6G LIPA MMP7 PMEPA1 NNT USHBP1 BTNL2 CKB GLUL MRGPRF NOLC1 MAFB MAPKBP1 H1-0 RNASE1 TMEM120A CACYBP PROM1 KIF16B TMEM87A OSGIN2 UQCRH KLHL5 DUSP16 SERINC2 CPEB4 LGALS1 VSNL1 MMD SLC39A6 MTHFD1L PHLDB2 CCL28 CLIP4 AQP5 ARHGAP42 CLEC3B CYB5R3 MRPS15 SOX5 PLEK LATS2 ARAP2 TMEM140 BIN1 ADRA2A ASNS CRISPLD1 KCNJ12 HRCT1 MST1 FADS3 NEIL1 ZNF93 DOK1 SLC27A6 HNMT PPP2R1B CALM1 DHFR2 ZHX1 SRPX COL6A1 PDE4DIP CCDC80 HNRNPAB NUP210 ITSN1 PDZK1 CHI3L1 DIO2 NOXA1 SLC44A3 PUS1 CAV2 DRC3 NEDD4L TMC4 CKS1B SPARC ANO6 PPAT NETO2 ISM1 OVOL2 TIAM2 TNXB PAPSS2 ATP5MC3 ASPH LBR KCNJ8 TRAIP TWNK SLC25A29 PLPP2 EFS B4GALT2 PFKFB3 IPO11 ADRA2C LRRC8E TPRG1L TMEM61 OIP5 TTC9 ADAMTS4 CAV3 TIMP3 EFNA1 THBS4 PILRB THRSP RSPH9 RPS19 GABRE CD300LG ACAT1 RPL13 TFAP2B PPP3R1 SYTL1 DKC1 TNFSF13 TMEM98 PCDH9 TMEM88 SLC2A1 PHLDB3 DIAPH1 DNAAF4 DDAH2 DHX57 JHY TESMIN SELENBP1 SPON2 TBX3 PLA2G4A DRC4 RMI2 HIGD1B TCEA3 TF IGFBP3 MID2 FASN YWHAZ RNF157 MAP7D1 ST6GALNAC6 LSS KCTD3 SHROOM3 SNCG BICRA SCGB2A1 ZBTB4 PSMA7 AP1S2 CXADR LARP6 ACOT13 RNF128 IRX5 DBF4 RNF11 ABCC8 NECAB1 BCL2L12 MAPT UBD ALDOA RNF150 NMUR1 CLMP MOB3C PLN STX12 PDZD2 MARK1 C1R NUAK1 PPARG PCP2 FGD5 CFHR1 SMOC1 SHMT2 SREBF1 OSBPL11 CD164 THOP1 SF3B3 TNMD TBC1D8 C1orf116 HADH CCDC74A CD59 PROCR CALB2 GBE1 RPL22L1 PGAM1 SDS FAM110C WWC1 MTSS1 PLTP AMN CLDN7 CLMN KRT5 ATP6V0A4 ELOVL5 EBPL TACC1 TRARG1 PSMD1 PPP1R9A LRP1B HEBP2 SLC27A2 FOXO1 MGST3 SOX17 ICAM2 DCPS COQ8A MITF GPAM FAM219B RDH5 APOC2 PTPRN2 RRAGC PDE11A C1S HSD11B1 TIMP2 SKAP1 CEP41 CES1 FAH ASAP1 PDE8B C1QTNF5 ALDH4A1 FOXA1 JDP2 TMEM135 ADAM12 PIK3C2G STAT5A NAV2 OSTM1 CEP112 PRLR CNN1 TTC8 CALCOCO1 CCDC88B ACKR3 EEIG1 FAM216A TYMS EXOC6B TANK PSMD12 LYPD6 KANK1 CD24 THBS3 KLK5 KDF1 FZD10 MICALL2 PROM2 CAMK2N1 IRX4 GSN PATJ ANKRD46 STBD1 MTARC2 BCAN TEX10 SLC35G2 GNG2 PLXND1 CHRDL1 KLF2 FSTL1 EZH1 RABGEF1 GALNT7 PDZK1IP1 TSPOAP1 COL5A3 FCGBP C19orf12 KLB PDK4 PC IRS2 ZNF92 FABP7 CYB5A GPI TKT ACACB HILPDA ABLIM3 EPB41L1 CFLAR CCDC34 TUSC3 NHSL3 RPAIN F13A1 HSD17B11 FEZ2 PTN TARS3 IFI27 KRT80 ITGB1BP1 PTPRT B3GNT3 DNAJC12 RSRP1 TMEM201 ACOX2 PZP LHFPL6 GZMB ARHGEF4 GSTO2 NXPH3 NPR1 CGN LAIR1 MYOC KLK8 SV2B GPER1 KLHDC9 TTYH1 CERT1 ARID5A ABHD5 SERPINF1 GDPD5 ALDH1A3 ADGRD1 ECHDC3 COL6A3 EPS8 EZR PPP3CB TIMP4 MOCS1 ZNF552 TAMALIN SYNPO2 KDR PHLDA1 GPR146 AKAP12 HSDL2 TC2N KLF15 CDCP1 SNTB2 TP63 AGR3 COL15A1 FXYD3 CELF2 RPL13A XBP1 ATOH8 DNASE1L3 YEATS4 ENPP2 BAGE SORBS1 GLYAT ACSS2 NIBAN1 HCK TMEM100 FZD4 CDC42EP2 S100B NOX4 ANXA1 MESP1 PBLD VEGFC LAMC2 ELOA FBLN5 DGAT1 SNX10 RBP7 ITPR1 PCNX2 ELAPOR1 MYOF RBPMS PUS7 GRAMD2B BTNL9 HOXA10 BIRC3 PPP2R5A JPT1 PJA1 SERPINH1 GADD45A P2RY2 TRPS1 DYNLRB2 KCNH2 EPHB3 RERG S100A4 MAL2 COPZ2 TM7SF2 ME3 TBC1D9 LAMB3 EPDR1 MYOM1 LIPE PLOD2 MTARC1 MAPK10 MSN AMIGO2 GPR4 STX7 SELENOI ALDH2 ACOT4 ID4 SRPX2 EIF4A3 DESI1 EMX2 CXCR4 HIPK3 PLIN4 RIC3 DDR2 SDR42E1 GRK5 CCDC69 DPT CRHR1 MYC AIFM2 SPEG PDE3B CD44 NRN1 MCAM AQP1 GNG12 SBF2 CETP SETD7 TSPAN5 AZGP1 SYNJ2 IGFBP7 RAB42 TESK1 GPM6B RUNX1 CHMP4C TCF15 ITGB8 MAPRE1 MYO5A RETSAT RSPO3 CACNA2D4 NUP205 TYRO3 TPD52 CARD9 PECR WDR12 CD248 ROBO4 ZSCAN16 THSD4 EFNB1 GALNT3 KRTAP4-2 PRSS8 PNPLA3 CDO1 ZFHX4 YWHAG S100A14 SIX1 RHOF TTC21A PKIB APCDD1L DIPK2B HRH1 KCNB1 MRAS BCAT1 SAPCD2 NGEF KRTCAP3 FANCI APOL6 GRHL2 NUDT4 ADRB2 LIF PTPRG JCHAIN GCLC WASF3 ANK3 ESAM ARHGEF15 VKORC1L1 DZANK1 TWIST2 OVOL1 ADAP2 UPP1 ACAD11 SEMA3B STAP2 ADCY6 BBOX1 PRKD3 LRRC32 CA13 FANCD2 OSBPL1A ICA1 DMKN FERMT1 ALDOC CMYA5 MFAP5 USP54 PRKAR2B KRT7 BNIP3L ERBB4 PDE2A RNF183 TMEM64 ANGPTL4 RASL10A MTIF3 AGR2 MBOAT2 SDHB MYO19 RAB15 RPS21 CLDN5 FBXL5 CHST4 COL17A1 S100A10 CDCA7 C4A STX2 HES1 APBB2 KRT18 BLCAP ATL1 TNS2 HELLS AGTR1 TSPAN4 GPC6 LDHD GRAMD1C PCK1 EIF4E3 CAT CD163 ALDH3A2 COL4A5 ZNF239 FZD3 SMPD3 COL27A1 ARHGEF6 GTF2E2 HIPK2 IGSF3 TNS1 ACVR1C PHLDA2 TMEM132A HSPA12B UACA KCNS3 KIAA0408 PERP MXRA7 CTSB HLA-E SLC16A2 CTSC DDAH1 ACTG2 POLD1 CD9 CRYBG3 CTIF KRT17 RPS6KA5 CHAF1B SLC6A8 FBXO31 CDC50B CABYR PGD CD302 AGT IL17B FLI1 ERP27 SRPK1 DNMT3B CARD14 ZFAND5 IL17RA INSL3 COCH TUBA4A SDC4 KCNIP2 C2CD2 FAM107A DKK3 ALDH6A1 ZNF439 PCSK5 PDCD4 MAN1C1 FRMD6 FNBP1L MB DTNB BNIP3 PLAAT2 FANK1 CRYAB TFPI DDHD2 VEGFA GALNT14 PLAAT3 WDR90 SOAT1 COL4A2 MPPED1 PTCHD1 TRIM29 EPPK1 COMP PCK2 TMEM71 RASGEF1A MUCL1 FLNC TRAK2 GINS3 SH3D19 GABARAPL1 FAM162B ISCU KRT23 IRX3 TMEM37 LMCD1 COL8A1 SLC35A1 RAB3D GYG2 AIDA STC2 COL5A1 TEK IGFBP6 TES FAM3B ADISSP RNASE4 REEP3 MSX2 HNRNPDL ADGRG5 ZEB2 PLPP1 ARRB1 CAV1 FHL1 TLN2 SIDT2 CTNND2 CPS1 TACSTD2 AOC3 GOT2 RAB25 ANO3 RMDN1 GATA6 PDGFRB PARD3B BAG2 SEMA3E HEPH ARL4A ATL2 ARHGAP20 SH3YL1 HK2 ELF3 CTDSP1 NIBAN2 SLC38A1 ADHFE1 SLFN11 RCAN2 TMEM26
